Gene lists read by software from the paper's tables and supplementary files (Rummagene). Names were converted to human gene symbols, whatever the organism studied; row order is not kept.

Genes (6): BCL2, IL6, RHBG, RHCG, TLR4, TP53
Column: v1.xml-Table_3-Primary_Antibody

Paper: PMC13511212
